Paper: PMC10040786
Gene lists read by software from the paper's tables and supplementary files (Rummagene). Names were converted to human gene symbols, whatever the organism studied; row order is not kept.

Column: Table_3.xlsx-Table_S3-Unnamed_6
Caption: Click here for additional data file
Genes (197): AEN ZNF652 OTUD4 SNX21 PAPSS2 CCR5 CD36 ARMC9 CFB ADAMTS4 PLK3 FOXD4L5 CRISPLD2 ROBO2 NAV3 CYP27B1 ATP6V1C2 SGMS2 NEXN CNTN1 DUSP1 WDR72 CD9 OLFM1 GLT1D1 EGR1 CYP2S1 ZNF593 TNS4 SLC18A2 THBS2 ESYT3 SUCO SEC24A TULP2 TYMP RBM43 TAS2R46 ARL4A DEFB1 OR8D1 IRX5 PHLDA2 FBLN1 PLAT LY6G5C ATP13A4 FJX1 SMAD7 IL4R KAT2B SPP1 ZNF138 SOCS3 DUSP6 FAXDC2 EIF2A CXCL2 LAMC2 HAS3 ZPR1 POLR1B GTPBP4 ZNF107 HIVEP3 ATOSA ZNF606 OR8B12 CRACDL CDCP1 CCL2 PDPN IL24 GRWD1 CYP4Z1 SERPINB5 RPL28 HSPD1 TBX5 RRS1 EPB41L4A BAK1 PMM2 EPHA2 TNFRSF10A TRAM1L1 BDKRB2 RPS16 SLC22A16 SLITRK4 VWA8 APOL1 KLHDC7B HOXC6 EBNA1BP2 CORIN ERAP1 TRPM6 LTBP1 RND3 MCL1 STEEP1 TRIB1 WARS2 HRH2 ANP32D TRPS1 MYO5C PPP1R3C SOCS1 TNIP3 NEBL MFAP3L JUN ZC3H12A ZFP36 HS3ST1 ATF3 HS3ST3B1 NBR1 RPS23 ATG9B GJA1 FOSL1 LDLR MAB21L3 PML HLA-DQA1 STX11 ICE2 SINHCAF ZNF844 SEMA3C RAB3GAP1 RASD1 GLB1L2 RBFOX1 FOSB SLC5A6 SKIDA1 CXCL1 ANXA1 BRWD1 WTAP CCN1 CCL20 FCGBP GAN MACC1 ADAMTS1 IL20 HLA-DQB1 FGF14 MSMB ACVR2A PGRMC2 TAS2R31 ST6GAL1 METTL1 TUBB4B NPR2 ADCYAP1 VNN1 B4GALT5 WDR4 IRAK2 C12orf75 ZNF117 PTER SCIMP USP46 ICA1L GLA KANK1 RND2 LIPG NOL6 STX19 NRG1 OR8G1 ACSM6 IL37 NCOA7 PPRC1 NUP98 HSPA8 MYO5B PANX1 PMAIP1 RFX2 RRP7A RRP12 OR8G5 TGIF1 E2F6 AZGP1 HSPH1
